Paper: PMC10634884
Gene lists read by software from the paper's tables and supplementary files (Rummagene). Names were converted to human gene symbols, whatever the organism studied; row order is not kept.

Column: nihpp-2023.10.28.564543v1.nxml--Target
Genes (8): DLX5, ACTB, SLC17A6, GAD2, NRXN1, NEUROD1, MAP2, SLC17A7
